Paper: PMC4050318
Gene lists read by software from the paper's tables and supplementary files (Rummagene). Names were converted to human gene symbols, whatever the organism studied; row order is not kept.

Column: main.nxml--Central_Gene_IPA_symbol
Caption: The top 15 central genes and their directly linked focus genes are shown in **Table 8**  Central genes in the Ingenuity Pathway Networks of the CD4 T-cell NOD altered genes2 wkHNF4AIFNGIL4TP53IL6MYCBCL2L1bJUNIL15Prostaglandin E2NR3C1PARP1APPEP300HRAS3 wkTNFNF?BTGFB1ERKBeta-estradiolp38MAPKIGF1RELA4 wkInterferon alphaIL12STAT4DDX58SRCbE2F4IFIT2
Genes (22): APP, E2F4, EP300, HNF4A, HRAS, IFIT2, IFNG, IGF1, IL15, IL4, IL6, JUN, MYC, NR3C1, PARP1, RELA, RIGI, SRC, STAT4, TGFB1, TNF, TP53
